Paper: PMC10904043
Gene lists read by software from the paper's tables and supplementary files (Rummagene). Names were converted to human gene symbols, whatever the organism studied; row order is not kept.

Column: jci-134-172578-s155.pdf-1-Gene
Genes (14): DHCR24 DHCR7 FADS1 FADS2 FASN GAPDH HMGCR HMGCS1 INSIG1 LDLR MSMO1 SC5D SCD SREBF2

Column: jci-134-172578-s156.xlsx-FigS3E_qPCR_HMDMs-Unnamed_0; jci-134-172578-s156.xlsx-Fig4J_qPCR_THP-1-Unnamed_0
Genes (13): DHCR24 DHCR7 FADS1 FADS2 FASN HMGCR HMGCS1 INSIG1 LDLR MSMO1 SC5D SCD SREBF2
